Paper: PMC12883779
Source: Rummagene, which extracts columns of genes from supplementary tables. Genes are given as human symbols even where the study used another organism, and not in the table's order.

Column: Supplementaryfile1.docx-4-Gene
Genes (37): SIRT3, CYP2C9, SP1, FAS, NR1I2, SRC, RET, TP53, TGFB1, ABCB11, CDKN1A, EGF, BAK1, PTGS2, CASP8, CASP3, MAPK1, MMP2, BCL2L1, CASP9, NR1H4, MMP9, MAPK14, CASP7, CYP1A1, F3, BAX, SOD2, MAPK8, MTOR, MAPK3, ESR1, AKT1, STAT3, CAT, PPARG, TNFSF10
